Paper: PMC11592225
Source: Rummagene, which extracts columns of genes from supplementary tables. Genes are given as human symbols even where the study used another organism, and not in the table's order.

Column: biomedicines-12-02499.nxml-Table_3-Acronym
Genes (6): FN1 TF QPCT JUP TEAD1 PRB1
